Paper: PMC6944697
Gene lists read by software from the paper's tables and supplementary files (Rummagene). Names were converted to human gene symbols, whatever the organism studied; row order is not kept.

Column: 41419_2019_2210_MOESM1_ESM.docx-3-Unnamed_0
Caption: 0.0125 and HR = 1.915 in DLBCL1 cohort; P = 0.0002 and HR = 2.**3**  Suppl Tables
Genes (10): HDAC2, HDAC5, HDAC7, HDAC4, HDAC3, HDAC8, HDAC6, HDAC1, HDAC9, HDAC10
